Paper: PMC4864531
Source: Rummagene, which extracts columns of genes from supplementary tables. Genes are given as human symbols even where the study used another organism, and not in the table's order.

Column: MI2016-2847232.nxml--Cytokine
Caption: analyzed at baseline (week −2) and during the follow-ups (weeks 7, 10, and 18) (**Table 2**)  Level of serum cytokines and chemokines (pg/mL) in MS patients at baseline and follow-up periodMedianTNF-αIFN-γCCL4CCL2G-CSFIL-1βIL-2IL-4IL-5IL-6IL-7IL-8IL-10IL-12IL-13IL-17GM-CSF
Genes (11): CCL2, CCL4, IL10, IL13, IL17A, IL1B, IL2, IL4, IL5, IL6, IL7
